Source: Rummagene, which extracts columns of genes from supplementary tables. Genes are given as human symbols even where the study used another organism, and not in the table's order.

Genes (7): MT-ND6, MT-ND5, MT-ND4, MT-ND2, MT-ND4L, NR4A2, MT-ND1
Column: 41598_2017_11345_MOESM5_ESM.xls-L06-Unnamed_2
Caption: well as to altered apoptosis26, 27. The defined mutations are listed in Supplemental Table **S4**  Supplemental Table S4

Genes (7): MT-ND1, MT-ATP6, MT-ND4, MT-ND5, MT-ND2, MT-ND6, NR4A2
Column: 41598_2017_11345_MOESM5_ESM.xls-L07-Unnamed_2; 41598_2017_11345_MOESM5_ESM.xls-L08-Unnamed_2; 41598_2017_11345_MOESM5_ESM.xls-L14-Unnamed_2
Caption: well as to altered apoptosis26, 27. The defined mutations are listed in Supplemental Table **S4**  Supplemental Table S4

Genes (8): MT-ND4L, MT-ND4, MT-ND5, MT-ND3, MT-ND6, MT-ND1, NR4A2, C2
Column: 41598_2017_11345_MOESM5_ESM.xls-L11-Unnamed_2
Caption: well as to altered apoptosis26, 27. The defined mutations are listed in Supplemental Table **S4**  Supplemental Table S4

Genes (5): MT-ND1, MT-ND2, MT-ATP6, TH, MT-ND6
Column: 41598_2017_11345_MOESM5_ESM.xls-L12-Unnamed_2
Caption: well as to altered apoptosis26, 27. The defined mutations are listed in Supplemental Table **S4**  Supplemental Table S4

Paper: PMC5593826
